Gene lists read by software from the paper's tables and supplementary files (Rummagene). Names were converted to human gene symbols, whatever the organism studied; row order is not kept.

Genes (295): ACVR2A ACVR2B ADAM17 ADH1C ADTRP AHCY ALDH1L1 ALX4 ANKS6 APAF1 APEX1 ARMC2 AUH AXIN2 BARX1 BCL3 BHMT BHMT2 BMP4 BMP7 BMPR1A BNC2 BSPRY CASK CBS CCL2 CCN2 CD44 CDH1 CDH2 CDKN1C CDON CHD7 CHRD CHUK CLPTM1 COL27A1 COL2A1 COL4A3 COL4A4 COMT CRHR1 CRISPLD2 CRK CTH CYLC2 CYP1A1 CYP2E1 DHCR7 DHFR DLG1 DLX1 DLX2 DLX3 DLX4 DLX5 DMGDH DMPK DPF3 EDNRB EFNB1 EGFR EPHB2 EPHB3 EPHX1 ERBB2 ERCC2 ESCO2 ETS1 EYA1 FBP1 FGF10 FGF18 FGFR1 FGFR2 FLNA FMN1 FOLH1 FOLR1 FOLR2 FOXC2 FOXE1 FOXF2 FOXO3 FST FTCD FYN FZD1 FZD2 FZD7 GAB1 GABBR2 GABRB3 GAD1 GART GDF6 GIPC2 GLI2 GLI3 GNMT GRB2 GREM1 GSDMC GSK3B GSTM1 GSTP1 GSTT1 HAND2 HDAC4 HEMGN HIC1 HOXA2 HS3ST5 HSF2 IFNG IKZF3 IL10 IL12A IL1A IL1R1 IL4R IL6 INHBB INPP5E IRF6 ITGAV ITGB3 ITGB8 JAG2 KCNJ2 LAMA4 LEF1 LHX8 LIF LIPC LUZP1 MAPT MAT1A MAT2A MAT2B MICA MID1 MLPH MMP14 MMP16 MMP3 MN1 MNT MSC MSX1 MSX2 MTHFD1 MTHFD1L MTHFD2 MTHFR MTHFS MTR MTRF1L MTRR MYH14 MYH9 MYOD1 NAT1 NAT2 NCOA6 NCOR2 NECTIN1 NOG NOS3 NRXN3 NT5DC1 OGG1 OSR1 OSR2 OSTM1 PALM2AKAP2 PAX3 PAX6 PAX7 PAX9 PDGFA PDGFC PDGFRA PDS5A PDS5B PDSS2 PHC1 PITX1 PITX2 PKDCC PKN2 PON1 PRDM16 PRDX5 PRRX1 PRRX2 PRUNE1 PTPN3 PTPRF PTPRS QRSL1 RARA RARG RFNG ROR2 RSPO2 RSPO3 RUNX2 RWDD1 RYK SALL3 SASH1 SATB2 SCML4 SCN3B SDC2 SERINC1 SFN SHH SHMT1 SHMT2 SHOX2 SHTN1 SIM2 SIX3 SKI SLC12A5 SLC19A1 SLC2A12 SLC32A1 SMAD2 SMAD3 SMAD4 SMAD7 SNAI1 SNAI2 SNX3 SOX11 SOX2 SOX5 SOX9 SP100 SPPL2C SPPL3 SPRN SPRY2 STAT3 STAT5B SUMO1 TAAR6 TBX1 TBX10 TBX2 TBX22 TBX3 TCF21 TCN1 TCN2 TCOF1 TFAP2A TGFA TGFB1 TGFB2 TGFB3 TGFBR1 TGFBR2 TGFBR3 THADA TLR4 TMEM38B TNF TNS1 TP63 TP73 TRIM14 TSHZ1 TTF2 TTR TYMS VAX1 VAX2 WNT10A WNT11 WNT3 WNT3A WNT5A WNT6 WNT7A WNT8A WNT9B WSB1 XRCC1 XRCC3 ZNF202 ZNF462
Column: supp_gks389_nar-00712-v-2012-File017.xls-Table_S8_txt-ACVR1
Caption: Supplementary Data

Genes (1202): AAK1 AARS2 ABCA12 ABCA13 ABCA3 ABCB11 ABCB6 ABCB9 ABCC1 ABTB3 ACAP1 ACHE ACP2 ACSL3 ACTA2 ACTB ACTBL2 ACTG2 ACTL7A ACTL7B ACY3 ACYP2 ADAMTS17 ADCY8 ADCY9 ADD1 ADGRB2 ADGRL2 ADORA2B AEBP2 AEN AFAP1L1 AFG3L2 AGPS AKAP10 AKAP6 AKIRIN2 AKT2 ALDH1A3 ALDH3A1 ALDH3B2 AMIGO2 AMN1 AMOTL2 ANK1 ANKHD1 ANKHD1-EIF4EBP3 ANKK1 ANKRA2 ANKRD11 ANKRD18A ANKRD2 ANKRD40CL ANKZF1 ANO1 APAF1 APBB3 APOBEC3G APOBEC3H APP ARFGAP1 ARHGAP15 ARHGAP17 ARHGAP22 ARHGAP26 ARHGAP30 ARHGEF1 ARHGEF19 ARHGEF28 ARHGEF3 ARID3A ARMC2 ARNT2 ARPP19 ARSK ARVCF ASB16 ASB3 ASTN2 ASXL3 ATF3 ATG16L2 ATG4A ATG9A ATOSA ATP2A2 ATP2B4 ATP5F1A ATP5IF1 ATRIP ATXN1 AXL B3GALT6 B3GAT3 B4GALT6 BABAM2 BAK1 BASP1 BAX BAZ1A BBC3 BBS9 BCAS3 BCAS4 BCL2L1 BCL2L14 BEST4 BFSP1 BHLHE40 BICD1 BIRC7 BLOC1S2 BMAL1 BMP1 BMPER BORCS5 BRMS1 BTBD19 BTBD9 BTG2 BTG3 BTG4 C11orf68 C19orf47 C1QTNF12 C1S C1orf105 C2CD3 C2orf78 C3orf52 C6orf58 CAB39 CABLES1 CACNA1E CALD1 CAMK2G CAMK4 CAPN2 CAPZA1 CARMIL1 CASC3 CASQ2 CAVIN1 CBARP CBFA2T2 CCDC138 CCDC158 CCDC196 CCDC40 CCDC51 CCDC57 CCDC85B CCDC9 CCK CCL23 CCN1 CCNG1 CCNK CCR7 CCS CD109 CD163L1 CD200 CD248 CD300LG CD70 CD79A CDC25C CDC42BPA CDC42BPB CDC42BPG CDC42EP3 CDC42SE2 CDC50A CDC7 CDH13 CDKN1A CDS2 CEBPB CELA3B CEND1 CENPU CEP250 CEP41 CEP68 CEP78 CERS5 CERS6 CFAP141 CFAP144 CFAP20DC CFAP299 CFAP57 CFDP1 CHAC2 CHD9 CHI3L2 CHIC2 CHST6 CIC CIMAP3 CITED4 CLASP1 CLDN4 CLMN CLSTN2 CLUL1 CMBL CMTM7 CNR2 CNTN5 CNTNAP2 COBLL1 COG2 COL25A1 COL27A1 COL4A6 COL6A3 COMT COQ4 COX6A1 COX6B2 CPA1 CPA2 CPA4 CPA5 CPEB2 CPN1 CPNE1 CPVL CR1L CRACR2B CREG1 CRIM1 CRIPT CRPPA CSMD3 CSPG4 CSRP1 CST9 CST9L CSTF3 CTBP2 CTBS CTPS1 CTSW CUEDC1 CUX1 CWF19L1 CYC1 CYGB CYP2S1 CYP3A4 CYP3A7 CYP4F11 CYP4F2 CYP4F3 CYP4F8 DCAF12 DCAKD DCP1A DCP1B DCPS DCTN2 DCUN1D3 DDAH1 DDB2 DDIT3 DDX10 DDX56 DENND2C DENND2D DENND6B DEPDC7 DERL3 DGCR6 DGUOK DHDH DHRS1 DHRS2 DHRS3 DHX37 DLEU7 DLG5 DMRTC2 DNAI4 DNAJB2 DNAJC15 DNAJC5B DNER DNM3 DOP1A DPEP2 DPEP3 DRAM1 DRAP1 DRC5 DRD2 DUS2 DUSP11 DUSP6 DUSP7 DYNLL1 DYNLT4 DYRK3 E2F7 EBNA1BP2 ECH1 EDA2R EFEMP1 EFNA5 EGFLAM EHD1 EHF EIF3L EIF4EBP3 EIF6 ELAPOR1 ELFN2 ELK3 ELP1 EME1 EML2 EML3 ENOPH1 ENOSF1 ENPP2 EPGN EPHA2 EPSTI1 ERBB2 ERBB4 ERC1 ERCC1 EREG ERF ESF1 ESR1 ESRP1 ETV6 EVC EXOC2 EXOSC4 EYA2 F2R FA2H FADS1 FADS2 FADS6 FAF1 FAM107B FAM13C FAM162A FAM169A FAM186A FAM20B FAM222B FANCC FAS FAT1 FBLN2 FBXL18 FBXL19 FBXW12 FBXW7 FCAMR FCHSD2 FDX2 FDXR FEM1B FEN1 FER1L6 FGD3 FGFR2 FGGY FHL2 FHOD3 FIBP FIZ1 FKBP1A FNDC1 FNTB FOSB FOSL1 FOXK2 FOXN3 FOXP1 FRMD4A FRMD5 FRMD8 FRMPD2 FRYL FSCN1 FSD2 FST FSTL4 FTL FUBP3 FUCA1 FXYD1 FXYD3 FXYD7 GAA GADD45A GALNT2 GALNTL6 GANAB GAREM1 GARIN5B GARNL3 GAS6 GAS7 GASK1B GATC GBE1 GDF15 GDF5 GDNF GGT6 GIPC2 GLB1L GMDS GML GMNN GNA12 GNA13 GNA15 GNAI1 GNG12 GNPTAB GOLGB1 GPAA1 GPC1 GPC6 GPHN GPR107 GPR150 GPR176 GPX1 GRAMD1B GRB7 GRIK4 GRIN2C GRIP2 GRPEL2 GSDMA GSN GYS1 HAAO HAO2 HAUS7 HDAC11 HDAC7 HECW1 HEPHL1 HGFAC HHAT HIGD1A HIKESHI HIP1 HMG20A HMMR HNRNPDL HOATZ HPS4 HR HRCT1 HROB HSD17B3 HSF2BP HSPA12A HSPA4 HSPG2 HTT ICAM1 ICAM4 ICAM5 IER5 IFT74 IGF1R IGFBP5 IGFL1 IGFL2 IGFL3 IHO1 IKBIP IKZF3 IL11 IL1B IL21R INPP4A INSIG2 INTS7 IP6K2 IQGAP2 IQSEC2 IRF2BP2 IRS2 ISG20 ISM1 ITGA2 ITGA6 ITGAM ITPRID1 IZUMO1R JADE3 JAG1 KATNIP KAZN KBTBD6 KCMF1 KCNH5 KCNH8 KCNJ12 KCNJ18 KCNK18 KCNK2 KCNN3 KCNQ5 KCNU1 KCTD1 KCTD11 KCTD16 KDM4C KDM5C KDM6A KIAA1217 KIAA1671 KIF21A KIFC2 KISS1R KLF13 KLHDC9 KLK2 KLK4 KLLN KMT2C KMT5C KPRP KRT16 KRT17 KRT72 KRT73 KRT74 KRT80 KRT83 KRT85 KRTAP10-12 LACTB LAMA2 LAMA3 LAPTM5 LAX1 LBX1 LCA5 LCAT LCE1C LCE1D LCE1E LCE1F LEP LGALS4 LGALS7 LGALS7B LGI3 LGI4 LGR6 LGTN LIMA1 LIMK2 LIN28A LIN7A LINGO2 LIPT2 LITAF LMNA LOXHD1 LPCAT3 LRATD1 LRATD2 LRRC19 LRRC25 LRRC28 LRRC49 LRRC59 LSP1 LTAP1 LTBP1 LURAP1 LYPD4 MAD1L1 MAGI2 MAN1C1 MANBA MAP2 MAP2K2 MAP3K20 MAP4K4 MAPK10 MAPK4 MAPK6 MARF1 MAST4 MATN1 MAVS MAX MBD6 MBL2 MBP MBTD1 MCHR1 MDM2 MDM4 ME2 MECOM MECR MED4 MERTK METTL27 MEX3B MFSD2A MGARP MICAL2 MICALL1 MIEN1 MIER1 MINK1 MIX23 MKLN1 MKNK2 MLIP MOB1A MOB3A MOB3B MORN4 MOV10 MPP2 MRPL13 MRPL27 MRPL36 MRPL51 MRPS23 MSI2 MTA2 MTBP MTHFD1L MTHFD2 MTHFD2L MTMR3 MTURN MYBBP1A MYO1A MYO1E MYO3B MYO5A MYRIP NAB2 NACC2 NAPG NARF NAV2 NAV3 NBPF1 NCAPD2 NCKAP5 NCKIPSD NCOA3 NDE1 NDRG2 NDST1 NDUFAF5 NDUFAF8 NDUFS6 NEBL NECTIN1 NECTIN4 NEGR1 NEK8 NEMP1 NEURL1B NEURL4 NF1 NF2 NFATC3 NGF NHLH2 NHS NKAIN4 NKX1-2 NKX2-2 NLE1 NME1 NME1-NME2 NME2 NMI NMT1 NMT2 NOD1 NOP14 NPC1L1 NPHP1 NRP2 NRXN3 NT5C1B NTPCR NTRK2 NUDCD2 NUPR1 NWD1 NXN OAT OLA1 OMG OPLAH OR1L8 OR1N1 OR1N2 OR2AG1 OR52K2 OR5K1 OR6A2 ORAI3 OSBPL3 OSBPL9 OTULIN OXSR1 P2RY2 P2RY6 P3H2 PADI4 PALLD PANK2 PANX1 PARD3B PARD6B PATZ1 PAX5 PCARE PCBP3 PCMTD1 PCNA PCNP PCNX1 PCSK2 PDE4C PDGFA PDGFC PDSS2 PEDS1 PEDS1-UBE2V1 PER2 PGF PGPEP1 PHF14 PHLDA3 PI4K2A PIDD1 PIGR PIK3C2B PIK3IP1 PKD2L1 PKN2 PLA1A PLA2G15 PLAAT1 PLAAT2 PLAAT3 PLAAT4 PLAU PLB1 PLCG2 PLD5 PLEKHG1 PLEKHG3 PLEKHM3 PLK2 PLK3 PLSCR5 PLXNA1 PLXNA2 PLXNB1 PLXNB2 PMAIP1 PNPLA2 POMGNT1 POPDC2 PPFIBP1 PPM1D PPM1J PPP1R14C PPP1R3C PPP2R3A PPP3CA PPP4R3A PRCD PRDM1 PRIM2 PRIMPOL PRKAG2 PRKAR1B PRKCE PRKCH PRKDC PRKN PRMT3 PRODH PRPH PRR5 PRR5-ARHGAP8 PRXL2A PSAT1 PSG5 PSG6 PSMD3 PSTPIP2 PTBP3 PTCH2 PTEN PTP4A1 PTPN14 PTPRD PTPRF PTPRM PTPRN PTPRU PUS10 PXDN PXYLP1 PYGL QTMAN R3HDM4 RAB1A RAB34 RAB3A RAB42 RABGGTA RAD51B RAMP1 RANGAP1 RAP2B RAPGEF1 RAPGEF3 RAPGEFL1 RASAL2 RASL11B RBFOX3 RBM12 RBM14 RBM4 RBM43 RBM47 RBMS1 RBPJL RCBTB1 RCC2 RCL1 RDH14 RECK RECQL5 REEP4 REV3L RFC3 RFX3 RFX7 RGS12 RGS20 RGS8 RHEX RHOA RHOBTB2 RHOC RIC3 RIN1 RNASE13 RNASE7 RNASE8 RNF17 RNF182 RNF185 RNF216 ROBO1 ROM1 ROR2 RPL23A RPLP2 RPS19 RPS27L RPS8 RPTN RRM2B RTN4RL1 RTP1 RUNX2 RUNX3 RUVBL1 RXRA RXYLT1 S100A2 S100A3 S100A4 S100A5 S100A6 S1PR4 SACK1C SAE1 SAP30BP SCHIP1 SCIN SCMH1 SCN2B SCN3B SCN4B SCOC SCRT2 SDC4 SDF4 SDK1 SEC61A1 SEMA5A SEMA5B SEMA6A SERPINA6 SERPINB5 SERPINE1 SESN2 SETD1A SETD3 SFSWAP SFTPC SGCB SGF29 SH2D4B SHARPIN SHCBP1L SHQ1 SHROOM3 SIK1 SIKE1 SIRPA SIRPB2 SLC12A4 SLC12A9 SLC18A2 SLC25A13 SLC25A22 SLC25A45 SLC27A4 SLC2A1 SLC2A12 SLC2A13 SLC35A4 SLC35D4 SLC35E3 SLC38A10 SLC39A14 SLC44A1 SLC48A1 SLC49A4 SLC4A1AP SLC5A1 SLC6A6 SLC75A1 SLC7A6 SLC7A6OS SLC9A8 SLFNL1 SMAD5 SMARCB1 SMIM19 SMO SMOC1 SMTNL2 SMYD3 SNX29 SNX33 SOX30 SOX7 SP3 SPAG4 SPAG9 SPATA1 SPATA18 SPCS2 SPDYE5 SRA1 SRC SRGAP1 SRGAP2B SRRD SRRT SRSF3 SRSF9 SRXN1 SSC4D SSH1 ST6GAL1 ST6GALNAC2 STARD10 STARD4 STAT6 STAU2 STC2 STEAP3 STK11 STK17A STK24 STK32B STOM SUGCT SULF2 SUSD1 SUSD6 SYNE1 SYNE2 SYS1 SYT8 SYTL3 TAB2 TAC3 TAF12 TARS3 TBC1D22A TBC1D22B TBX10 TBX18 TBX2 TCEA1 TCEA3 TCERG1L TCF12 TCF7L2 TCP11L1 TENM4 TENT4A TEPSIN TES TEX10 TEX9 TFAP2A TFAP2D TFIP11 TG TGFA TGFBI TGM1 TGS1 THBS1 THBS2 THSD4 THSD7B TIGD3 TIPE1 TIPE3 TIRAP TKT TLCD1 TLL1 TMA7 TMCC3 TMEM150B TMEM170A TMEM217 TMEM230 TMEM250 TMEM260 TMEM270 TMEM68 TMEM87B TMEM95 TMOD3 TMPRSS7 TNFRSF10B TNFRSF10C TNFRSF10D TNFRSF18 TNFRSF1B TNFRSF4 TNFSF8 TNIP3 TNNI1 TNNI2 TNRC18 TNS3 TOGARAM2 TOM1L2 TONSL TOX TPK1 TPM3 TPPP2 TRAF4 TRAM1 TRANK1 TRERF1 TREX2 TRIAP1 TRIM32 TRIM38 TRIM55 TRIM9 TRIML2 TRIP6 TRMT61B TRNAU1AP TRPV4 TRUB2 TSKU TSPAN1 TSPAN14 TSPAN33 TSPAN9 TSPEAR TTC12 TTC23 TTLL10 TTR TUBA1C TUBA4B TUBB6 TUT1 TYMS UAP1 UBAP2 UBAP2L UBC UBE2D2 UBE2J2 UBE4B UBN2 UBR5 UBTD1 UCK2 UFSP1 UHMK1 ULK2 UNC45B UQCC1 USP4 USP49 UTP15 UTRN VAPA VAV2 VDR VGLL3 VPS13D VPS28 WARS1 WDR25 WDR43 WDR47 WDR5B WDR64 WEE1 WIPF2 WNK1 WNT7A WNT9A XDH XRRA1 XXYLT1 XYLT2 YAP1 YBX3 ZBTB38 ZBTB43 ZC3H7B ZC3H8 ZCCHC10 ZDHHC14 ZFAND2B ZFHX3 ZFP92 ZFTRAF1 ZGLP1 ZHX2 ZMAT3 ZMIZ1 ZMIZ2 ZMYND8 ZNF205 ZNF211 ZNF233 ZNF235 ZNF337 ZNF33B ZNF436 ZNF473 ZNF488 ZNF506 ZNF524 ZNF561 ZNF579 ZNF596 ZNF618 ZNF697 ZNF784 ZNRF3 ZP3 ZSCAN10 ZSCAN4 ZSWIM7
Column: supp_gks389_nar-00712-v-2012-File012.xls-TP63_TP53_gene_annotation-MIR612
Caption: Supplementary Data

Genes (1903): AADACL4 AAMDC ABCA13 ABCC8 ABCF2 ABHD1 ABHD5 ABL1 ABLIM2 ACAD11 ACADVL ACAP1 ACBD4 ACBD6 ACKR5 ACOT7 ACOX1 ACSF2 ACSF3 ACTB ACTN1 ACTN4 ADA ADAM15 ADAM19 ADAM21 ADAM30 ADAM8 ADAMTS18 ADAMTS5 ADAMTS6 ADCY2 ADD3 ADGB ADGRB3 ADGRD2 ADGRG7 ADGRL2 ADGRL3 ADGRL4 ADIPOR1 ADK ADNP2 ADPGK ADRB1 ADRB2 AFAP1L2 AGAP1 AGFG1 AGL AGO1 AGO2 AGPS AGTPBP1 AHCY AHDC1 AHNAK AIG1 AIMP1 AJM1 AKAP13 AKAP6 AKAP9 AKT2 ALAD ALCAM ALDH1L1 ALKAL1 ALOX5 ALPG ALPK1 ALPK2 ALPP ALX4 AMBRA1 AMOTL2 AMTN AMZ2 ANAPC16 ANAPC5 ANK3 ANKFN1 ANKH ANKRD12 ANKRD13C ANKRD17 ANKRD37 ANKRD45 ANKS6 ANKUB1 ANO2 ANO6 AP1AR AP4S1 AP5M1 APBB1IP APBB2 APOBEC1 APOLD1 APOO APPBP2 APPL2 APTX ARB2A ARCN1 ARHGAP12 ARHGAP23 ARHGAP24 ARHGAP26 ARHGAP42 ARHGEF12 ARHGEF3 ARID3B ARID4B ARL13A ARL15 ARL2 ARL2BP ARL3 ARL6IP6 ARL8B ARMH3 ARMS2 ARRB1 ARSG ART5 ARVCF AS3MT ASAP1 ASB16 ASCC1 ASCC3 ASH1L ASIC2 ASPH ASTN2 ATAD2B ATL1 ATN1 ATOSA ATP10B ATP2A1 ATP2B2 ATP4A ATP6V0A4 ATP6V0E1 ATP8B4 ATP9A ATXN3 ATXN7L3 AUTS2 AVIL AVL9 AXL B3GAT2 B3GNT8 BACH1 BANF2 BAZ1B BAZ2B BBC3 BBS2 BBS9 BCAS3 BCAS4 BCKDHA BCKDHB BCL10 BCL2L1 BCL7B BCO1 BEND6 BEST1 BICRA BIN2 BLTP2 BLVRB BMP7 BMPER BNC2 BORCS6 BORCS7 BPNT2 BRAT1 BRD1 BRME1 BSPRY BST1 BTBD16 BTBD3 BTG1 C10orf88 C11orf24 C12orf57 C15orf61 C19orf47 C1QTNF7 C1orf105 C1orf122 C1orf141 C1orf198 C2CD4A C2orf78 C2orf81 C3orf38 C3orf52 C5 C6 C6orf52 C7 C8orf34 C9orf43 CA10 CA9 CACNA1C CACNA2D1 CACNG1 CACNG3 CACNG4 CALD1 CALM1 CALN1 CALR CAMK2B CAMK2D CAMK4 CAPN12 CAPNS1 CAPZA2 CARD11 CARD19 CARS1 CATIP CAVIN2 CBLB CBR4 CC2D1A CCBE1 CCDC148 CCDC163 CCDC170 CCDC27 CCDC3 CCDC30 CCDC47 CCDC57 CCDC60 CCDC69 CCDC85A CCL28 CCL3 CCL4 CCM2 CCN4 CCND2 CCNG2 CCR7 CCSER1 CCSER2 CD180 CD200R1 CD244 CD300LB CD86 CDC20B CDC27 CDC42BPA CDC42EP3 CDC73 CDCP1 CDH11 CDH13 CDH16 CDH23 CDH8 CDHR4 CDIN1 CDK1 CDK2AP1 CDK3 CDKAL1 CDKL1 CELF2 CELSR1 CENPW CEP104 CEP112 CEP76 CEP85L CEP97 CERS6 CES2 CETN1 CFAP58 CFAP61 CFTR CGB1 CGB2 CGREF1 CHAD CHD1 CHD2 CHMP4A CHMP5 CHMP7 CHN2 CHPF2 CHRM4 CHRNA6 CHRNB3 CHST8 CIAO2B CIBAR1 CIMIP2A CKS1B CLASP1 CLASRP CLDN1 CLDN19 CLEC18B CLEC1A CLEC2A CLEC4E CLEC9A CLIC6 CLK3 CLK4 CLNK CLRN2 CLRN3 CLTA CLTC CLUL1 CMIP CNBD2 CNKSR3 CNOT8 CNTN1 CNTN6 CNTRL COA6 COBL COG3 COG5 COL11A1 COL11A2 COL13A1 COL1A1 COL22A1 COL23A1 COL28A1 COL2A1 COL4A3 COL9A3 COMMD1 COPS3 COQ10B CORT COX16 COX18 COX5A COX7A1 CPD CPE CPEB4 CPM CPSF2 CRAMP1 CREB3 CREB3L4 CREG2 CRELD1 CRELD2 CRLF1 CRMP1 CROCC CROT CSF1R CSF2 CSGALNACT1 CSMD1 CSNK1A1 CSTF3 CTDNEP1 CTF1 CTNNA3 CTNNB1 CTPS1 CTSB CUX2 CWC27 CX3CR1 CXorf58 CYP17A1 CYP27B1 CYP3A43 CYRIA CYYR1 DAB1 DACH2 DAO DAZAP2 DBN1 DCAF12 DCAF17 DCBLD2 DCDC1 DCK DCST1 DCST2 DDAH1 DDB1 DDIT4 DDX10 DDX11 DDX41 DDX42 DEAF1 DENND4A DENND5A DENND5B DERA DGKH DGKZ DHRS2 DHRS3 DHRS7 DHX35 DIAPH1 DIRAS2 DIS3L2 DISP3 DLC1 DLG2 DLG4 DLGAP5 DMAC1 DMAC2 DMRT3 DMXL1 DNA2 DNAAF2 DNAAF9 DNAJA1 DNAJC13 DNAJC22 DNAJC5G DNM3 DOCK2 DOCK4 DOCK5 DOK3 DOK6 DPP8 DPRX DSCC1 DSE DSG3 DSN1 DST DSTYK DTWD1 DUSP8 DUX4 DVL2 DYNC1I2 DYNLT1 DYRK1A DYRK3 EAF2 EBF1 ECM1 EDC3 EDDM3A EDDM3B EDEM1 EDF1 EDN2 EEA1 EEF1A2 EEF1AKMT3 EEIG2 EFCAB5 EFNA4 EFNA5 EFR3A EGFL7 EI24 EIF2AK3 EIF3K EIF3L EIF4E EIF4G3 EIF5 EIF5A ELAPOR1 ELAVL2 ELFN2 ELL ELOVL2 ELP5 EMC3 EMX1 ENC1 ENDOD1 ENO2 ENTPD6 EPB41L2 EPC2 EPHA2 EPHA4 EPHA5 EPHB2 EPHB4 EPS8 EPS8L2 ERBB2 ERBB4 ERBIN ERC1 ERCC6L2 ERMP1 ERN1 ESCO1 ESPN ESR1 ESYT2 ETFA EVI5L EVPL EXOC3 EXOC5 EXOC6B EXOSC5 EXT1 EXTL3 EYA1 EYA2 EYS FAAP20 FAF1 FAHD1 FAM135B FAM174B FAM193B FAM227B FAM3A FANK1 FAP FARP2 FARSA FASN FASTKD2 FAT1 FAT3 FBRS FBXL13 FBXL14 FBXL18 FBXL19 FBXO15 FBXO22 FBXW4 FCAMR FCHO2 FER FGF1 FGF3 FGF7 FGFR1 FHIT FHL3 FIBCD1 FITM2 FLAD1 FLCN FNDC7 FOSL2 FOXA1 FOXF1 FOXI3 FOXP1 FRG2C FRMD3 FRMD4A FRMD6 FRS3 FRY FTH1 FTSJ3 FUBP1 FUT9 G6PD GABARAP GABRB3 GABRG3 GADD45GIP1 GAL3ST4 GALK2 GALM GALNT11 GALNT16 GALNT17 GALNT5 GAN GARNL3 GAS2 GATA6 GBA2 GCC2 GCFC2 GCNT3 GCOM1 GCSAM GCSAML GDF15 GDF3 GEMIN5 GGPS1 GHDC GHR GJD2 GLCCI1 GLG1 GLI3 GLIPR2 GLRX2 GMEB1 GNA14 GNAI1 GNAL GNAT3 GNE GNG12 GNG4 GNG7 GNRH2 GON7 GOSR1 GPATCH1 GPC2 GPC3 GPC6 GPHN GPM6A GPR155 GPR180 GPR39 GPR87 GPRC5A GPS2 GRB7 GREB1 GRIA1 GRK5 GSDMA GSDME GSE1 GSG1L GSK3B GSR GSTCD GTF2A2 GTF2B GTF3A GTPBP8 GUCY2C GYS1 GZMA H3-3A HAAO HAGH HAPSTR1 HAUS6 HBA1 HBA2 HBB HBD HBG1 HBM HBQ1 HBZ HCRT HCRTR2 HDDC3 HECW2 HELZ HEPHL1 HERC5 HERC6 HES2 HEXIM1 HEXIM2 HIVEP3 HLCS HMGA2 HNRNPLL HNRNPUL1 HORMAD2 HOXA3 HOXA4 HOXA5 HOXA6 HOXA7 HOXB13 HPCA HPDL HPS4 HPSE2 HS3ST3B1 HS3ST4 HS6ST2 HSD17B8 HSF2BP HSPD1 HSPE1 HYDIN IBSP ICAM2 IDO1 IDO2 IER5 IFIH1 IFITM2 IFITM5 IFNAR1 IFNGR1 IFNK IFNLR1 IGBP1 IGDCC4 IGF2BP2 IGFBP4 IGFBP7 IKBKG IKZF3 IL12RB1 IL17RC IL19 IL1RAP IL1RAPL2 IL20 IL21 IL22RA1 IL22RA2 IL23R IL24 IL33 INHA INO80 INPP5B INPP5K INSR INSYN2B INTS12 IP6K1 IPCEF1 IPO4 IQCB1 IQCE IQCH IQGAP1 IRAG2 IRF2 IRF2BPL ISYNA1 ITGA1 ITGA10 ITGB1 ITPA JAG1 JAK1 JAK2 JAZF1 JMJD4 JMJD6 JPH2 JTB JUN JUNB KALRN KANSL1 KAT2B KAT6A KAZN KCNC2 KCNE4 KCNF1 KCNH4 KCNH7 KCNIP1 KCNIP4 KCNJ11 KCNMA1 KCNN4 KCNQ3 KCNQ4 KCTD11 KCTD18 KCTD5 KDM5A KDM6A KDM7A KDSR KEL KIAA0586 KIAA0825 KIAA1217 KIF13B KIF2A KIF5C KIRREL3 KITLG KLB KLF12 KLHL12 KLHL25 KLHL29 KLHL3 KLLN KLRF2 KMT5B KNDC1 KPNA1 KRT222 KRTAP10-1 KRTAP10-2 KRTAP10-3 KRTAP10-4 KRTAP10-5 KRTAP10-6 KRTAP10-7 KRTAP10-8 KRTAP5-1 KRTAP5-2 KSR2 KXD1 KYNU LACTB LAMA1 LAMA3 LAMTOR4 LARGE1 LASP1 LATS2 LDLRAD4 LENEP LGALSL LHB LHFPL2 LIAS LIF LIMCH1 LINGO2 LIX1L LMNB1 LNP1 LPXN LRFN4 LRIG3 LRMDA LRP1 LRP2BP LRR1 LRRC1 LRRC2 LRRC23 LRRC25 LRRC27 LRRC47 LRRC8B LRRIQ3 LSG1 LSM3 LTBP1 LTBP4 LTBR LUC7L LURAP1L LY9 LYPD5 LYSET LYSMD1 LYST M6PR MACF1 MACROD2 MAD1L1 MAEL MAFA MAGI2 MAGOHB MAK16 MAMDC4 MANEAL MAP1A MAP2K5 MAP3K1 MAP3K20 MAP3K9 MAP4 MAP4K4 MAP4K5 MAP6D1 MAP7 MAPK8 MAPK8IP3 MAPKBP1 MAST2 MAST3 MAST4 MBD5 MBP MCC MCM4 MCPH1 MDGA2 MDH1B MDK MDM2 MDM4 MDP1 MECOM MED12L MED18 MED21 MED26 MED4 MEGF11 MEIOB MEP1A MEPE METAP1 METRNL METTL1 METTL15 METTL4 METTL8 MEX3B MFSD2A MGA MGAT2 MGAT3 MGRN1 MICAL2 MICALL1 MICU2 MIEN1 MINPP1 MIPEP MKKS MKLN1 MLLT10 MMACHC MMADHC MMP2 MOAP1 MOB1B MOB2 MOB3B MOB4 MOCS2 MOSMO MOV10 MPLKIP MPRIP MRAP2 MRAS MRC2 MRM2 MROH2B MRPL11 MRPL19 MRPL44 MRPL57 MRPS26 MRPS31 MRTFA MS4A13 MS4A4A MSANTD3 MSGN1 MSH4 MSL2 MSMB MSMP MTCL2 MTF1 MTF2 MTFMT MTHFD1L MTIF3 MTMR10 MTRFR MTSS1 MTSS2 MUTYH MXRA7 MYBL1 MYCL MYEOV MYH10 MYH13 MYL2 MYO16 MYO1C MYO1D MYO1E MYO1G MYO3B MYO6 MYO7B MYOM3 MYPN MZF1 N4BP2 NAAA NAALADL1 NACC2 NALF1 NAP1L4 NAPA NBPF10 NCEH1 NCK2 NCKAP5 NCOA2 NCOA3 NCOA4 NCOR2 NCR3LG1 NDC80 NDRG1 NDUFA5 NDUFB1 NEDD4 NEDD8 NEFH NEFL NEK10 NEK7 NELFB NELL1 NELL2 NEMF NEO1 NEURL4 NEUROD2 NEXN NFKBIZ NFX1 NFYC NINJ1 NIPAL3 NKX2-6 NKX3-1 NLGN1 NLRP13 NLRP4 NLRP6 NMT1 NMT2 NNMT NODAL NOS1AP NOSIP NOTCH1 NOTCH2 NOTCH3 NPAS3 NPAS4 NPFFR2 NPM2 NPR3 NPSR1 NR1I2 NR3C1 NR4A2 NRARP NRBP2 NRDC NRG1 NRG3 NRG4 NRXN3 NSD1 NSFL1C NSMCE2 NSUN2 NSUN4 NT5M NTM NTNG1 NTRK2 NUDT1 NUDT15 NUP210L NXNL1 NXNL2 NXPE3 NYAP2 OAT OBSL1 OC90 OGDH OGFR OPRK1 OPRM1 OR10H1 OR10H5 OR1J4 OR1N1 OR1N2 OR2G2 OR2G3 OR52K1 OR52K2 OR52N1 OR52N2 OR5B21 ORC4 OSBPL3 OSER1 OSM OTOR P2RY12 P2RY13 P3H1 P3H2 PAIP1 PAK1IP1 PAK6 PALD1 PALLD PANX1 PAPOLG PARD3 PARD3B PARD6G PARL PARN PARP10 PARP12 PARP16 PASD1 PATJ PAX5 PAX8 PC PCBD2 PCDH7 PCGF5 PCMTD2 PCNX2 PCSK2 PDE10A PDE2A PDE3A PDE4D PDE7B PDGFRA PDGFRB PDLIM5 PDLIM7 PDXK PDZD9 PEMT PER1 PEX11B PEX5L PGA5 PGC PGD PGGHG PGPEP1 PHACTR1 PHACTR4 PHC1 PHF12 PHF20 PHF21B PHF23 PHLDA1 PHLDB1 PHPT1 PI4KA PIAS2 PIEZO2 PIGC PIGU PIK3C2A PIK3C2G PIM3 PIP5K1A PIP5K1B PITPNM2 PIWIL2 PJA2 PKIA PKIG PLA2G2D PLA2G2F PLAAT1 PLB1 PLCB1 PLCB2 PLCD3 PLCG2 PLD1 PLD6 PLEC PLEK PLEKHA1 PLEKHF1 PLEKHF2 PLEKHG1 PLEKHG7 PLEKHM3 PLLP PLN PLPP4 PLS1 PLXDC1 PLXNA4 PNKD PNLIPRP2 PODNL1 POF1B POFUT3 POGZ POLE2 POLE3 POLH POLR2I PON3 POTEC POU2AF1 POU2AF3 POU2F3 POU3F1 POU5F1B PPARGC1B PPDPF PPEF1 PPEF2 PPIP5K1 PPL PPM1D PPM1E PPM1J PPP1R1B PPP1R3B PPP2R3A PPP4R1 PPP6R1 PRAC1 PRAC2 PRAG1 PRAME PRC1 PRDX1 PRDX2 PRDX3 PREB PRELID3B PREX2 PRICKLE4 PRKCE PRKCH PRKDC PRPF38B PRPF40A PRPF8 PRPSAP1 PRR11 PRR12 PRR14 PRR30 PRRG2 PRRT3 PRSS12 PRSS21 PRSS22 PRSS27 PRX PSD2 PSMA8 PSMB4 PSMB7 PSMC5 PSMD3 PSMG2 PSTK PTCD2 PTEN PTK2 PTK6 PTPN1 PTPN12 PTPN13 PTPN6 PTPRA PTPRD PTPRH PTPRM PTPRN2 PTPRO PTPRT PTRH2 PUF60 PUM1 PXDN PXYLP1 PYHIN1 QDPR QRFP QRICH2 QTGAL RAB10 RAB13 RABEP2 RABL2A RABL6 RAD21 RAD23A RAD51B RAD51C RANBP2 RANGAP1 RAP2B RARRES1 RASA3 RASL11A RASSF2 RB1CC1 RBBP4 RBBP5 RBM12B RBM19 RBM8A RBMS3 RBPJ RBPMS2 RCCD1 RCE1 RCN1 RDH16 REC8 RECK RELB REX1BD RFC3 RFLNA RGMA RGP1 RGS6 RGS7 RHCG RHOBTB3 RHOC RHOH RHPN2 RIC1 RILP RILPL1 RIMBP3B RIMBP3C RIMS2 RING1 RIPOR2 RIPPLY3 RMDN2 RMP64 RNASE1 RNASEH2A RND3 RNF121 RNF19A RORA RPL12 RPL21 RPL23 RPL26L1 RPL36AL RPL9 RPP25 RPP38 RPRD2 RPS27 RPS6KA5 RPTOR RRAD RRAGA RRAGD RRAS2 RRBP1 RRM2 RRP15 RRP1B RSAD1 RSBN1L RSF1 RTBDN RTKN RTN1 RTN3 RTP3 RUFY3 RUNX1 RUNX1T1 RUNX2 RUSC2 RUVBL2 RXRB RYR3 SAC3D1 SACK1B SACK1D SACS SAE1 SAMD12 SAMTOR SAP130 SAXO1 SBF2 SBNO1 SCAMP1 SCAND1 SCARF1 SCGB1A1 SCGB1D2 SCGB2A1 SCHIP1 SCIMP SCN10A SCN2A SCNM1 SCNN1A SCRIB SDCCAG8 SDF2 SDHAF3 SDK1 SDK2 SEC11C SEC14L1 SEC61A1 SELENOM SEMA3C SEMA3E SEMA6C SENP6 SERAC1 SERPINE2 SERTAD1 SERTAD3 SESN1 SETBP1 SEZ6 SF3A3 SFMBT2 SFXN2 SGMS1 SGO2 SGSM1 SH3TC2 SHANK2 SHISA6 SHISA9 SHROOM4 SIAH2 SIGLEC14 SIGLEC5 SIM1 SIPA1L1 SIRPB2 SKA2 SKA3 SKAP2 SKI SKIDA1 SLA SLC10A7 SLC12A2 SLC12A7 SLC16A10 SLC16A3 SLC16A6 SLC22A1 SLC22A2 SLC25A15 SLC25A21 SLC26A7 SLC27A1 SLC27A2 SLC2A12 SLC2A2 SLC2A8 SLC30A1 SLC30A3 SLC30A6 SLC34A3 SLC35E4 SLC35F5 SLC38A2 SLC39A1 SLC39A14 SLC39A7 SLC3A2 SLC41A3 SLC43A2 SLC44A5 SLC4A11 SLC5A1 SLC5A5 SLC6A15 SLC6A16 SLC9A3 SLC9A9 SLF2 SLFN12L SLFN13 SLIT1 SMAD3 SMAGP SMARCA1 SMARCD2 SMARCD3 SMARCE1 SMG7 SMIM7 SMPD3 SMTN SMU1 SNAP29 SNAP47 SNRPB2 SNRPD1 SNRPN SNX15 SNX16 SNX7 SNX8 SOD1 SOFU1 SORBS1 SORCS2 SORCS3 SORL1 SOX3 SP110 SP140 SP3 SPAG1 SPAG16 SPATA31G1 SPATA6 SPATS2 SPEN SPG21 SPINDOC SPMIP9 SPOCK3 SPR SPTBN1 SQLE SRD5A1 SREBF2 SREK1IP1 SRFBP1 SRGAP2B SRGN SRMS SRRD SRSF1 SRSF7 SRSF8 SSBP4 ST6GALNAC3 ST6GALNAC5 ST8SIA1 ST8SIA2 STAG3 STAMBP STARD3 STARD9 STAT5B STAT6 STEAP3 STK25 STON2 STPG1 STPG3 STRN3 STT3A STX5 STXBP3 STYK1 SUGCT SULT1C4 SUMO4 SUPT6H SUSD1 SUSD4 SUSD6 SVEP1 SVIL SVOP SYCE2 SYCP2L SYN3 SYNC SYNE1 SYNJ2 SYNJ2BP SYTL3 TAB1 TAB2 TACR1 TAF12 TAF2 TAFA2 TAFA3 TAFA5 TANC2 TANGO2 TARBP1 TARS2 TARS3 TBC1D22B TBC1D31 TBC1D4 TBC1D8 TBCB TBCE TBCK TBK1 TBPL1 TBPL2 TBX2 TCF23 TCFL5 TCN2 TEN1 TENT4B TENT5A TEP1 TESK2 TEX10 TEX14 TEX44 TFDP1 TFG TFIP11 TG TGDS TGFBI TGFBR3 TGIF1 TGM3 TGM6 THNSL2 THOC3 THRB THSD1 THSD4 THSD7A THUMPD2 TIFA TIGAR TIMM21 TIMM9 TINAG TIPE2 TJP1 TJP2 TLCD5 TLE1 TLN1 TLR3 TM2D1 TM7SF3 TM9SF1 TMC1 TMC7 TMCC2 TMED2 TMEFF1 TMEM106C TMEM107 TMEM117 TMEM130 TMEM132D TMEM14C TMEM163 TMEM178A TMEM181 TMEM183A TMEM198 TMEM217 TMEM221 TMEM229B TMEM250 TMEM253 TMEM267 TMEM44 TMEM54 TMEM59L TMEM67 TMEM80 TMEM86B TMOD4 TMPRSS7 TMT1A TMUB2 TNFAIP8 TNFRSF10A TNFRSF10B TNIP3 TNS4 TOE1 TOMM20L TOMM6 TOP6BL TOR4A TOX2 TP53BP1 TP53INP1 TP73 TPD52 TPM2 TPO TPRG1 TPX2 TRAPPC14 TRAPPC9 TREML2 TRIM22 TRIM37 TRIM5 TRIM54 TRIT1 TRMT2B TRPC1 TRPC6 TRPM1 TRPV5 TRRAP TSFM TSGA10 TSLIG3B TSNARE1 TSNAX TSPAN11 TSPAN12 TSPAN14 TSPEAR TSSK4 TTC28 TTI2 TUBB4B TUBD1 TUBGCP3 TULP4 TUSC3 TUT4 TVP23A TXN2 TXNDC15 TXNDC16 UBA52 UBALD1 UBASH3B UBC UBE2E3 UBE2G2 UBE2J1 UBE2L3 UBE2Q2 UBE2R2 UBN1 UBR7 UBTF UBXN2A UFSP2 UGCG UGP2 UIMC1 UNC45A UNC5B UPF1 UQCRC2 USP10 USP34 USP6 USP9X UST UTF1 UTP11 UTP3 UTRN VAC14 VAMP2 VAMP4 VANGL2 VAPA VAT1L VAV2 VAV3 VCAN VENTX VEZF1 VIM VMP1 VOPP1 VPS13C VPS36 VPS41 VPS72 VTI1A VWA2 VWA8 VWC2 VWC2L VWCE VWF WARS2 WASHC5 WBP1L WDFY1 WDFY2 WDFY4 WDR19 WDR31 WDR43 WDR54 WDR62 WDR72 WDR74 WFS1 WNT5B WNT7A WRN WWC1 WWP1 XKR4 XPC XPO5 XPO7 XPOT YAP1 YBX1 YEATS2 YRDC YTHDC2 YWHAH ZAN ZBED11 ZBED4 ZBTB39 ZBTB7B ZC3H12D ZC3H3 ZC3H4 ZC3H7A ZC3H7B ZCCHC2 ZEB1 ZFHX3 ZFTA ZG16B ZHX2 ZMAT3 ZMAT4 ZNF143 ZNF148 ZNF219 ZNF236 ZNF250 ZNF251 ZNF280A ZNF346 ZNF365 ZNF367 ZNF385D ZNF397 ZNF440 ZNF441 ZNF491 ZNF541 ZNF561 ZNF572 ZNF594 ZNF608 ZNF619 ZNF620 ZNF621 ZNF654 ZNF79 ZNF81 ZNFX1 ZSCAN30 ZSWIM4
Column: supp_gks389_nar-00712-v-2012-File012.xls-TP63_TP53_gene_annotation-FRMPD4
Caption: Supplementary Data

Paper: PMC3424553 (part 1 of 4)
